Paper: PMC12667929 (part 2 of 3)
Source: Rummagene, which extracts columns of genes from supplementary tables. Genes are given as human symbols even where the study used another organism, and not in the table's order.

Column: media-2.xlsx-Sheet1-Unnamed_18
Genes (2069): MYH9 SUPT20H BRCA1 HEATR1 RPGRIP1L SUN1 ARHGEF12 ELAVL4 UBAP2L ATP2A2 NTPCR NXF1 ADNP CHSY1 NBEAL1 BUD13 IMPDH2 RADIL CAPRIN1 HSPD1 UTP20 RMP64 DDX1 ILF3 KDM1B C1QBP ANXA2 MELK AURKB GNAS ZMYM3 GEMIN4 HOXA5 EEF1G FABP5 NVL UBE2I ZFHX4 GOLGA2 SF3B3 TCERG1 PEX14 VDAC2 SH3BP4 SRRM1 PHKB JPH1 EFR3B MAP1S TNKS2 PURA COPE DYNC1LI2 RRAS2 MIDEAS CUL1 UQCRFS1 WDR1 EXOSC10 SSR1 ERAL1 LRWD1 UBB HM13 EMD DHX9 RPL7L1 TBC1D31 PKN3 BCAS2 CTTN IGF2BP3 NISCH SIPA1L1 EZR CASC3 MPZL1 AP2S1 HSPA9 EXOSC9 PRPF40A SDAD1 NCOR1 NUP43 SUGP2 PRKDC DDX41 ACOT9 SRP14 FARP1 SLC25A21 GTF2I PSIP1 CDH2 FLYWCH1 RPL36A EID3 ORC2 CSNK2A1 HTR1A RUVBL2 MCM7 MTUS1 MAP7 NME1 HOXB5 SIPA1 CDC5L ATP2C2 ARPC1A MARK3 POLR2E EFHD2 PPP1CA ALDOA RPS19BP1 DCP1A CDSN NHSL3 FUBP3 ACOT8 STT3B PSMB4 GNL3L SNRPB HLA-B SMARCAD1 DNAJC11 ECT2 RANGAP1 TWNK TRIM37 SP3 PUM3 ZFC3H1 CDC20 CCT3 TCF25 SUZ12 NCAPG SRSF10 ARL6IP6 ZNF629 NACC1 SUN2 AKAP8L SNRPD1 PHLDA1 CHPF C1orf35 UPF3B USP54 CBX3 BPTF CENPF ATP1A1 PGAM5 CWC25 MUS81 MPHOSPH8 SMARCC1 ENAH TAF9 STAU1 WDR6 MARS1 INTS1 SPOUT1 RAC1 PTPMT1 CDC42EP1 DPF2 MRPL24 EED HMOX1 TRA2B ECI2 MRPS22 PELO ENY2 SRBD1 HAUS3 PRSS3 KDELR1 PLEKHG3 CEP55 HNRNPA0 PALM2AKAP2 ASPM SKIC3 EXD2 RPL8 RPS27L AZGP1 ANAPC7 MYO1D SPTBN2 RAP2C DYNC1H1 NEFM DDX17 XRN1 MAZ MAPK13 RPS27 FLII PPP2R5E HIGD1A DIPK2A RPL10 TPM1 PLXNA2 BYSL PHKA2 TBR1 SSR4 SHCBP1 TYK2 FKBP15 ASCC3 EFTUD2 CDK5RAP1 PPP2R1A MGA CNTN1 DRC8 DDOST PFKM GTF3C3 WDR76 KDM3B LRRC41 MARCKS WWP1 CREG1 SACS SMARCB1 ACTR1A DDX51 RBMX SVIP PSMC5 MTNAP1 MOXD1 FARSB HNRNPM L3MBTL3 MME ELAVL1 WDR75 NUP88 BCL7C OSGEP HNRNPUL2 DLG1 RPS11 CBX2 BRAT1 BRCC3 FMNL2 UBN2 SPTAN1 AGTPBP1 BAG3 RPL11 PNPLA6 HNRNPA2B1 H1-4 PPP1CC TIMM50 MCU TMOD1 LYAR PIP CMAS RPS6 INTS5 SLC25A13 CAMKV MAGED1 OSBPL8 GLIPR2 ECH1 PHF2 OXA1L DNAJA1 GNAQ ODAD4 KDM2A RPS10 C4orf54 CAPZA2 CTR9 CALM1 EIF4G3 KCTD10 FBXO11 CAPZA1 PBRM1 MSL1 ESYT2 SEC16A SND1 RGPD8 NEURL4 MAPK1 WDR77 MAF HELLS EXOC3 TTC7B NSD2 HBD RAB13 ATXN2L ARPC3 AGAP1 RFC5 DUS2 ZBTB10 SNW1 MRPS9 LRRFIP1 RPL34 CKMT1B SMC1A EPB41L1 FTSJ1 PSMD3 TPRKB HNRNPCL1 EPHA4 RPL28 CDK14 RPS28 TMEM33 ATP6V0A2 KDM1A HSP90AB1 CDC27 NIP7 KIF11 SKIC2 MYO6 EXOC2 H3C12 ABCB7 DHCR24 DICER1 TRIOBP MTA1 COQ8A LRCH3 RAB3D ACTR10 PHF8 ADD3 RBM10 GNL3 KIF2C TAF6 RBM25 FBRS MSANTD3 DCTN6 HNRNPD PDE8A SMARCD3 POF1B STOM ECM1 CCDC138 FLOT1 AMOT CDKN2A DAAM1 RPL18A ZNF512B PDHA1 VPS35 MT-CO3 ANAPC10 MAP7D2 FHOD1 CNNM2 SEPTIN9 SIX1 BANF1 HSPA4 HADHB PNO1 IQGAP1 TOP3A XRCC6 ACSL4 RBM15 SHPRH DDX23 RPL22 SMARCA5 PPP1R9B AKAP1 FXR1 COPB1 CNP NF2 NAA15 NCAPD2 ASCC2 BAG2 RBM28 RAN ARPC4 MRPL39 MADD TMEM209 RFLNB AFDN PRRC2B RPL36AL GNAT3 MAP1B EIF3B RPA1 EML5 RPL10A SIPA1L3 ATXN2 SSH2 RACK1 PI4KA HNRNPLL H2BC11 RP2 POLD3 NME2 RPL21 NDUFA5 LMO7 RADX SRSF2 NSD3 KIF4A SRCAP ZC3H18 ADD1 RPL22L1 KMT2A YBX3 ATP1B3 TADA2B RRS1 RIF1 AK7 SCO2 NDUFS1 NUP133 DCTN2 TPX2 CCAR1 CUL7 CHCHD3 PIK3R2 RPL19 MSH3 ZCCHC8 LMTK2 RPL27A NEXN STOML2 ZBTB11 MPP7 SKIC8 RIOK2 EPPK1 PRKAR2A RPL15 EIF2AK2 KPNA2 YAP1 LSM4 H4C16 SEPTIN6 KPLCE AHNAK RIOX2 CISD2 ARFIP1 CEP131 CDC6 COX4I1 ARPC5L EIF4G1 SLC25A18 MCM8 TRAFD1 LEMD3 RUVBL1 PHKA1 ITPRID2 NDUFAF3 ZNF512 SRP68 PRPF19 CCT2 RFC3 CCDC47 TRIM26 RPL23 NAA30 NDUFA6 SNRPG FARSA UBAC2 RFC1 MRPL37 PRDX6 NCKIPSD PPP1R12B CIT LZTS2 GIPC1 ADH1B TOM1L2 SNRPB2 SMAD9 USP9X CENPE NUMA1 IMP4 TELO2 TRIM33 VIRMA MYO1B NDUFS7 CS SPICE1 NSD1 HP1BP3 FUBP1 HSP90AA1 DDX56 SAV1 ZC3HAV1 CXADR THOC1 RPL7A CCT4 MIB1 HBS1L PIK3C2A PIK3R3 MTX2 NOL11 POLDIP3 RIPK4 PRDX1 MPP2 ORC5 ZC3H14 GIGYF2 POLR3B DDX24 RNF40 ADAR AGK PLEKHA5 CPSF1 MCM10 CYFIP1 ABHD12 POTEB3 CPSF4 MRPS17 CPT1A CTCF PWP2 STXBP3 MTCH2 CHD1L ELAC2 PES1 NIN SPRYD3 ULBP2 SMARCE1 MORC4 NDUFS2 NME3 DNAJC30 VPS4B CHTOP MRPS15 CDC42BPA TRIM11 NUP214 TUBGCP2 YY2 PLXNA1 RHOT2 CADM1 ANKRD17 COIL AUP1 DCTN4 SRSF1 NUP85 PNP LIG3 RPL14 RPL35 SEC11A RPL30 KIF18B HNRNPUL1 ELOB PELP1 SBF1 DHX16 THOC2 NOLC1 TMEM201 POLR1C CAND1 CD59 DLX5 AFG3L2 GTPBP1 TPI1 UBTD1 TJP1 NUP93 SNTB2 RAF1 RPS16 NIPBL RCN2 GAS2L3 CDC42 CGN TCOF1 NAT10 KBTBD2 FIG4 NUP37 PSMC3 DNAJB1 ZNF777 SLC25A29 TBP DKC1 MCM4 PPP1R18 SQOR SON RSBN1 RPS23 TFG YRDC LDHB SLC25A4 YWHAQ MSH2 TJP2 MYO1E GOLGA7 SBSN GNAI2 H2BC12 MTHFD1L DDX18 RPL37A FNBP1L ABL1 LUC7L2 EEF2 SENP1 SPTLC1 MAGEA1 ALDH18A1 CTNNA1 GRM1 SPECC1L KHDRBS1 ANAPC1 PPP2CB SPTY2D1 TECR POLRMT CPSF2 CPSF3 TUBB4A PSPC1 MTHFD1 TMEM126A RAP1A POLR2B MYL1 ORC3 RMI1 LRRFIP2 GNA14 MPRIP ZNF768 IPO5 ATM JRK UTP14C CCDC8 SMC3 PRC1 MYL6 DNAJC16 STAG2 SLAIN1 CPVL CLASP1 ZNF536 CORO1B NDUFB4 DCP2 MACF1 SCO1 FBXW8 ZIC2 TRIP12 SNRNP70 CHD8 MLX EPB41L2 SAMM50 GAR1 C11orf98 POMGNT2 TIGD5 BCLAF1 INPP5A MAIP1 SDHB PRPF6 ARHGAP39 ZNF644 MYO5B SLC2A1 GPRASP2 ZKSCAN1 CSTF3 FYN MRPL14 RPS15A INPP5K BAG6 CANX TUBB2A PCBP2 TOP3B GRSF1 TM9SF3 LARP1 DIDO1 POLR1G RAP2A PSD3 GTF2H2 HNRNPA3 CCAR2 TP53 DDX20 CHAF1B CABIN1 DNAJB6 ATP5F1C GAPDHS POLD1 ATP5F1B TLK2 SF3A1 PISD ACTR1B PHKG2 OBSCN PTPRG TSLIG3A UBP1 NPAT AP2B1 OBI1 PRDM15 YME1L1 ZNF326 MRPS26 DDX5 USP6NL EIF3A PPP6R3 SFPQ TRMT10C SF1 SRRT DDX3X RPL32 NUCLEOLIN SUPT16H POM121 NFRKB LRCH1 GNAI1 CAPZB GFAP OAS3 NOC2L CHD4 MYO18A PTDSS1 RPS19 PALM CSNK2B RCBTB1 COPB2 GSR EIF4A1 ATP6V1B2 NDUFA9 ZBTB33 INA NOP56 SRSF7 ABCD3 PSMB2 RPSA VRK3 GRK6 ACTN1 XPO1 NUP153 GTPBP4 FLNA MYH10 SLC3A2 METTL13 ZNF687 PSMD6 ZNF318 TASOR SLC25A22 TP63 NUP98 POLE WDR48 PTBP1 ATAD3A PA2G4 GPX8 EXOSC6 RBM34 TTC6 PARD3 KIF21B YWHAB MORF4L2 COX6C OCRL SLC25A16 TBL3 BCL7B PARP1 EIF3E RPP25L CDKAL1 LUC7L3 RHOT1 RAB35 RPS24 CLPX PUM1 PPP2R5C NPM1 PCBP3 ARPC1B MAP7D3 SPART CSNK1G1 PSMA4 POLR1A BTBD9 NAGK THAP11 DHX36 GTF3C4 PAM16 SLC25A3 NEDD8 MAGED2 MSH6 NUDT16 U2SURP RRP15 BCOR NDUFB11 EBP RGPD6 ZNHIT6 RPS7 TIMM23 CASK LIMA1 CCT7 ST6GALNAC1 INTS3 EEF1B2 CFL2 RRP1B HDAC1 USP10 VPS72 RCOR3 RNASEL SLC25A12 KIAA1671 CLDN12 HERC2 NDUFA13 YTHDF3 MAVS MAN1B1 LDHA SMARCA1 TXN PLEKHH3 SGF29 MRPS25 RPS3 PKP4 EXOC1 MAP2K7 RPL18 LRRC59 PHB1 KPNA3 SMC4 LBR TP53BP1 FBL RTRAF HADHA MRC2 TUBB8B UTS2 TARDBP MAGED4B NAV1 MYH14 YWHAZ ITSN1 YTHDC2 EXO1 MARCKSL1 KGD4 DDX55 GJA1 HNRNPL CKAP4 MYH6 HERC5 CHD7 ASXL2 GLYR1 ATAD3B TFRC SF3B6 GTF3C6 AP2M1 KIN STRAP KIF14 SLC25A6 LYN SIN3A GEMIN5 SPATA7 PPAN YARS2 YWHAG TMA16 OOEP VRK2 NHP2 CCNY HSPA5 EEPD1 KLHL7 GZF1 ITPR3 VRK1 MOV10 ATP2A1 NOC3L TSLIG3B CSRP2 SSBP1 SMARCA2 OCLN GTF3C5 WIZ RRP7A MRPS23 HOXB9 MYCBP2 SRPRA KANK1 MOGS WDR3 HIRA ATP5F1A RSBN1L SPCS2 PRDM10 ZFR ACTR2 SKP1 CDC16 RBM14 SRSF5 PROCR PRKAR1A ITM2B PPP1R12A SEPTIN2 RLIG1 GRWD1 SMTN UACA SCD SEC23A TUBGCP4 H2AC8 ZFP62 TFCP2 RPS17 MRPS18B KIF2A H1-10 FOXC1 PUF60 PAWR B3GALT6 NET1 MRPL15 TP53BP2 SBF2 ENO1 CLN6 GNB2 POLR2A SENP2 ATP6V1E1 NCAPD3 PHB2 C8orf33 SF3B2 THAP4 GNA13 DAAM2 PAICS SF3B1 RPL26 POLR1B RAE1 MCCC2 NDUFB10 UTP25 RBBP5 DCTN1 MYLK DNAJC10 PFKP ATP6V0A1 ART4 SLC27A2 ARHGAP21 ERLIN1 MTPAP PSMA5 WDR46 USP12 TMOD3 PTDSS2 MT-ATP8 POM121C ACTN4 USP1 HNRNPR PTBP3 RPP25 FOXRED1 NOP9 RPL5 SYBU AKAP17A FNDC3B PRDX2 NR2F1 IQSEC2 MYO9A LRCH2 RFC4 SEC13 DLAT GTF3C1 RBPMS2 LCP1 KPNA1 RRP12 YTHDC1 RPL4 SEC63 DIAPH3 GPX4 SMPDL3B NOL10 PNN TUBAL3 ACTBL2 CCNK UPF1 EXOG CLTC EIF3F CSNK1D GNAI3 NUP107 MYBBP1A NOMO1 RMDN3 MRPL19 TMEM132E SIPA1L2 SAMD11 YEATS2 CDK1 CPSF7 TRIM27 SNX3 IMP3 ORC1 ANLN SSR3 DHX57 UTP18 PACSIN3 RCC1 AFG2B LIMCH1 ZNF8 MIOS CKAP2 RPL24 RNF169 RBM4 RPLP0 BCORL1 RPS4X ZMYM1 HSPA8 HIP1R DMD HAUS8 EPRS1 SQSTM1 ESF1 MAP1LC3B SMPD4 RPS26 SERAC1 KIF23 MTREX ARID1B SGO2 KIAA1586 FASN LACTB DNTTIP2 MYL12B PARP2 G3BP1 SZT2 ANGEL1 RPL12 NUP205 TICRR PPFIBP1 SLC27A4 PRKRA MRPS2 MAD1L1 IRAK1 ARHGAP11A RPL13 FAU ERH CTNND1 MACROH2A1 H1-2 CDC7 BAZ1A FGD6 TNFAIP1 THOC5 ACTR3 KIF22 RARS1 MRPL12 TRIM32 HOXD13 RECQL4 PSMA1 SNRPF MICAL2 NRAS CEP170 DHCR7 FIP1L1 FMNL3 PKP2 RPN1 CHD9 BMS1 NOP58 U2AF2 GNAL EBNA1BP2 FKBP8 XRCC5 ZMYM2 DDX52 PFKL LSG1 GPATCH4 PRRC2A SLC25A35 RCL1 NEFL XRN2 CEP295 LCK TUFM MYO9B DLGAP5 NUP210 CCT8 RPS5 DNAJC13 PHGDH SFXN2 IRS4 DDX39B DHX37 ACO1 TTC21B TEX10 PSMB1 CDCA2 GNB3 RPS14 PALS1 BTN2A1 GCN1 RTCB MCM3 CEPT1 SSX2IP INTS6 NOP53 ZNF281 APC MAP4K4 DAPK1 SLC25A19 DDX10 SMC5 RPLP2 TMCO1 NAA35 TRAPPC5 GAPDH BAG5 CTNNA2 PRPF3 CD109 SMC6 NOP2 MRM3 SART1 VIM SNRNP200 WDR18 WDR43 PRR14 RAI14 MYO1F YWHAE RHOF TMEM9 PLEC TRIM28 PDCD11 ARHGEF2 CAPN5 HNRNPDL ZBTB21 DBN1 SRSF9 PSMC2 SMCHD1 FLNB GPAM FBXO46 FBXL12 CD2AP CEP290 USP36 RLIM PLEKHG1 RBBP7 COMTD1 CARD10 KDM2B UBR5 ACSL3 GANAB TCAF1 SHROOM3 APPL1 RPL23A TPM3 WDR5 PABPC4 ZNF638 MCM6 TONSL TPRN VPS33A SRP72 DHX40 CPM KRR1 GRAMD1B ZNF184 COX15 UQCRC2 ELP3 TAOK1 DHX30 POP1 ZBED4 RSL1D1 UBTF DHX33 PLK1 MRPS14 EIF3C ANKRD11 PTRH2 EIF3L PCNA RPS18 NUP35 CDK7 U2AF1 ATP6V1A MRPL53 PWP1 AP3M2 WDR33 TRAM1 ZNF142 LARP4 IGF2BP1 WAPL HNRNPC KIF5C ANKLE2 NSMCE3 RPP30 AIFM1 AP2A2 NOC4L PLCD1 HNRNPH2 ATAD1 DYNC1I2 AHCY DOCK7 MYL6B CHTF18 ZNF207 CLINT1 MRPS6 MYO19 PLCD3 TMEM70 AURKA RPA3 CHD3 PPIA MCM3AP SEC61A1 RBBP4 DNMT1 PSMD2 ARL13B SDF2L1 CDK5RAP2 EXOSC5 ARHGAP11B CHEK1 MTA2 PKM KRI1 CACNA2D2 LARP1B RC3H1 DDX47 DDX54 NAP1L1 GOLGB1 LIN7C SMC2 USP11 PRKACA POP4 COPA TWF2 EPS15L1 CKAP5 RPL6 SVIL ELP1 PRRC2C RPL17 CHERP STX5 KIFC1 SNPH DDX11 ACTA2 ZNF746 TMEM165 HDAC2 ITCH PTCD3 SDHA POLR2H CDIPT PLEKHA7 EPB41 CEP350 SLC35E1 EXOC4 SATB1 NCAPG2 SMU1 PRDX4 RBM17 TBC1D24 YBX1 SNRPE ACTL6A MAP4 SLIRP ACTG1 MRPS7 CHAF1A ESCO2 UBAP2 MED26 MRPL38 KIF5B OGDH NOL8 SYNE1 RRBP1 NDUFAF4 RACGAP1 RBM4B SSH1 ZNF148 DOCK8 SRSF3 FUS PCM1 TTF2 PTPN14 MATR3 DHRS7B MYO5A PCID2 NIPSNAP1 DSG2 MDN1 PPP1R9A DLST TRRAP BAIAP2 CDK2 RPL38 NOSIP VAPA SERBP1 IGF2BP2 GTPBP2 EXOSC2 DDX28 CAD TMEM161A MAGOH MTMR1 FANCD2 PIK3R1 NLRX1 EIF6 HJURP TFB1M SNRPD2 RPN2 SNRNP40 PPP1CB PAG1 BLM TAF6L IK PIP5K1C FXR2 NSF SATB2 SETD5 DDX6 VDAC1 CSNK1G3 ACTB UTP14A AP2A1 XRCC1 SAFB2 TAF1C NUP42 H1-0 RFX1 RING1 CYFIP2 SUMO2 ELOC FBXO45 KPNB1 ZNF146 TFAP2D MT-CO2 PTPN13 YTHDF2 HSD17B10 RCC2 NOL6 MPG SAMD1 HSD17B11 GATAD2A PABPC1 PATJ DDX21 MSI2 LMNB1 WWP2 IMMT GNB4 TWF1 WDR45B PGK1 UTRN CNIH4 ADD2 PCNT MSN EEF1A1 FARP2 CD55 DSTN CALD1 MRPS27 VPS39 RANBP2 TOPBP1 LLPH WBP1 LLGL1 HSPA6 TPR GTF3C2 TTF1 HAUS6 HNRNPA1 GRB2 ZDHHC5 TFIP11 ICMT RPS2 RPS20 SEH1L SCML2 URB2 RHBDD2 OBSL1 RREB1 FNBP4 NF1 ZC3H11A NOL9 PIP5K1A CCDC33 ATP13A5 ZCCHC3 FAM120A RBPMS BBX TRPT1 STXBP2 HK1 SLC25A5 TMPO DDX50 RAP1B SNRPA1 HIC2 BARD1 ITPR1 ABCF1 CORO1A RTCA MDC1 OGT SFXN4 PHF10 DLG4 RTF2 FEM1B TUBB SPTB CACNA2D1 EXOC7 GNB1 HSPB1 UHRF1 ASPH SLC16A1 CORO1C BRCA2 LIN7A UBTD2 EXOSC4 KPNA5 POLDIP2 DISP2 AATF SRSF4 ARMCX3 ESPN NCAPH2 CDC73 GCC2 ERCC2 EDEM1 RPL13A NONO KBTBD4 CRACD MRPS31 NRM URB1 PHF3 SPECC1 TRIO ARF3 RBBP6 SEC24C DYNC1LI1 ALPK2 VWA8 KLC1 ITPR2 EFR3A TMED10 NUP188 NCLN CCDC137 DOCK6 MRPS28 DNM2 DIS3 TMEM11 EFHD1 FAR1 PPP1R12C RPL27 EPB41L5 PKN1 JAK1 ABCC4 RALA TOP2B DYNLL1 RECQL KLC2 MYEF2 NUP155 GNG5 ARAF GLE1 HSPA12A GNG12 DENND2B PHLDB2 ZC3H7A PSMB3 SFSWAP CPSF6 LMNA LTN1 RPP38 PALS2 TMEM43 HDLBP KIDINS220 LRPPRC PATZ1 AGPS RFC2 SAFB MRPL44 DST SENP3 ANKHD1 SYNE2 NDEL1 ARID2 HSPA1A HAX1 WDR59 TBL2 TMOD2 DAP3 FAM184B HSPH1 MYO1C VCP CUL3 GATAD2B TDRKH SPTBN1 ERCC3 DNAH5 NUP160 DMAP1 CYB5R3 USP9Y TPM2 ELOA MSL2 TFAM MYO1G OR6N2 MICOS13 MZT2B TOMM20 ABCF2 RRAS FAM162A QPCTL RNF2 SSB ATAD5 PDLIM5 RAVER1 DDX31 RPL7 SLC25A1 PSMC1 HACD3 HNRNPK ARID3B MFGE8 RPS29 LAS1L TOMM70 MKI67 DPM1 DLD CXXC1 LRRC1 HOXC9 TOP2A CUL5 G3BP2 GNA11 COBL BUB3 PPIB ARPC2 FLOT2 PRP4K GOLPH3L VAMP5 RPS15 MRPS24 ZBTB9 HECTD1 CSNK1G2 HCFC1 TIMMDC1 RBM19 PCBP1 CFL1 SCRIB GNL2 RPS3A PSMA6 ASH2L CLTCL1 FASTKD3 SNRPA USP7 SLIT2 CCDC59 H2AZ1 PRSS1 ERBIN RPS25 CNNM3 EIF5A GPRIN1 PPP1R10 PLD2 SMG6 EXT2 ZBED5 LYZ YES1 CSDE1 SETX ZNF624 SNU13 DDX49 NES NCCRP1 EMSY NDUFS3 CHLSN ACIN1 AMOTL1 TIMM17A TCP10L CPA4 TUBA3C IPO7 DNAJC7 SELENOH MRPS35 AARS2 VPS4A CCP110 RPL36 RPF2 MRPL13 NIFK BRD7 TCP1 IARS1 ARHGEF11 MCM9 MICAL3 CREB1 AFG2A HPRT1 CCDC61 VDAC3 STK25 LMNB2 CEBPZ HOMER1 SLC25A11 EXOC5 AKAP8 PLRG1 FAF2 CAT CLASP2 ZKSCAN8 CD300LG ATXN10 SH3BGRL2 SNRPD3 DNAJA3 MTX3 IL27 NUFIP1 MTFR1 ARPC5 EXOC6 RPS9 BSG PRPF8 PRR14L DIMT1 PURB MRPL10 UIMC1 DMAC2 IQGAP3 TRA2A WRNIP1 TUBG1 BLMH WDR36 SMARCC2 SUMO3 NCKAP1 DCAF7 NOB1 SRPK1 UTP15 AKAP9 AFAP1 CYTH3 NUFIP2 DDB1 SNAP23 STT3A DDX27 SSRP1 LSR SMARCD1 ASH1L EDC4 BTRC DHX15 FMR1 RBM15B AIF1L ZNF189 DROSHA PLS3 NUDT21 RPS13 DEK MIS18A HNRNPH1 RPLP1 LONP2 CNOT1 NEK7 SDF2 TIMM17B BRIX1 TIMM21 PRMT5 DNAJB11 PPP2R2A LORICRIN RPS12 DDX39A PEAK1 NDUFS8 CTNNB1 ZMYM4 RPL29 DARS2 NKRF MAP7D1 PABPN1 RPL3 RBM5 DYNLT1 TMEM131 SMARCA4 SLC25A10 BOD1L1 NOM1 PPIL1 TUBA1B CUL2 CHCHD6 PDS5A RPL31 EIF3D AHCTF1 ABLIM1 MYO5C TUBB4B KIF20A HNRNPU ARVCF RALY MPDZ PTPRF FANCI RAD50 ACTC1 DNAJA2 STEEP1 NCBP1 YLPM1 GTF2H1 DFFA EXOSC7 LRCH4 FTSJ3 HNRNPF ERLIN2 ZC3H13 SLC16A10 MRE11 THRAP3 SPEN ANK2 MYH11 SAMHD1 EIF5B PML MCM5 RBM39 OFD1 PIBF1 MISP3 SMARCD2 CYC1 LUC7L TNKS ARHGAP22 TPM4 NSA2 VPS16 SLC1A5 ARID1A EIF3I HLTF RBM27 KIF20B UNC45A EIF4A3 QSER1 EHMT1 LARP4B MRPS34 RAD21 KHSRP SYNCRIP MAST4 NUP62 RPS8 KIF7 EPB41L3 PHACTR1 RPL35A SRSF6 RBFOX2 LUZP1 ILF2 NDUFA8 PSMD11 CCNYL1 EHMT2

Column: media-2.xlsx-Sheet1-Unnamed_26
Genes (2285): BRCA2 TUBGCP2 BAZ1B MAPK3 BARD1 ZNF22 TOP3A NDUFB10 TMEM201 MTHFD1L SLAIN1 WDR48 NDUFS2 CDK4 PHF6 ITM2B YAP1 EIF4G1 DOCK8 PHB2 MTPAP HSPA2 POLR2A CSNK2B TRMT2A HNRNPM SLC25A10 EPB41 EFHD1 INTS3 ZBTB10 AFAP1 H1-4 HAX1 EXTL3 SNTB2 RECQL KDM1B KCTD10 SYBU MORC4 MRPS21 ZNF483 PCNA PTCD1 CEPT1 MYBBP1A RAP1A SNRPG KPNA1 KIFC1 NDUFB6 HSPA12A FMNL3 UBTD1 TUBB8B MRPS31 PALS1 POR MED14 ZNF746 PGAM5 SLC25A19 TPRKB RIF1 THOC2 CYB5R3 TUBB4A NME1 ZC3H18 DNMT1 NSD2 TRIOBP PRPF3 MARS1 LYN MRPL39 PIP PKP2 CPSF1 FTSJ3 CCNY DDX47 ELAC2 HNRNPA2B1 MARCKSL1 CKAP5 AHCTF1 SLC25A5 INF2 TP53 DNAJA3 CRNKL1 KHDRBS1 PPP2R1A MAP7D2 TJP2 GNAL ASPH ASPM SLC25A6 CSNK1G2 ATP5MG CHD7 SMARCA1 SMARCD2 RTRAF FAM91A1 ZFC3H1 FLYWCH1 WDR59 SP3 DNTTIP2 DARS2 SMC6 TWNK TCAF1 LDHA CSTF3 PPP1R12C PRORP PIP5K1A NME3 RRAS2 TUFM EBP ABCD3 GAS2L3 NKRF SLC38A10 TASOR ECI2 PRR11 RPL35A PSMA6 TAX1BP1 PIGT SSX2IP MED17 OBSL1 DST SLC25A4 EIF3F SIPA1L1 PLK1 SLC25A1 XRCC6 SRP72 LARP1B PGRMC1 FAM3A PLCH1 VDAC1 RPL5 UBAP2L UTP14A TEX10 POLR1G TOM1L2 SLIRP ATXN2L IGF2BP2 VEZF1 LACTB CTNND1 KIF23 CAT PEX1 QSOX2 NOP53 CASK MAVS CLTA TUBA3C MRPS22 ZNF512B DHX30 SEC23B DCP1A ORC1 SH3BGRL2 RPSA DIS3 MAP1S RHOT2 SORT1 NUCLEOLIN CDC42EP1 CCDC33 MIGA1 MYO6 SLC1A5 ILK AAMP PIK3R1 POLR1E ZNF317 PKN3 NCF2 ZCCHC3 HACD3 RPS3A FTSJ1 MYO1F GTF3C2 MAP4 FLNA GRK6 CDC27 CHCHD6 BAZ1A LIG3 PPP1CB CDK1 CCDC138 SEPTIN2 HSPA8 POGZ YWHAG MYO1E ZNF724 MCM10 SMARCD1 SSBP1 MT-CO2 MRPL53 ENO1 EXOSC2 WDR45B ABCF2 GEMIN5 TAF5 YARS2 PARL SMC5 CAPN5 ADD2 NAA35 AATF GIGYF2 LEMD3 MRPS25 SRRM1 PRPF6 ARMCX3 KLF16 DENND2B SF3A1 FASTKD3 NUDT21 ATP6V0A1 SND1 CAPRIN1 ABLIM1 FAAP24 PCBP2 MSN MPG MBD4 TUBG1 COBL YY2 NOC3L BAG3 TRO CCT2 PRDM10 HJURP DDX41 MRPS10 LIN7C HNRNPH2 PPIB FMR1 ARID1A ICMT LAS1L SMAD9 MRPS24 RIOX2 WIZ DYNC1H1 TRAPPC5 CCT3 LRP6 MRPS14 POLR2B ELL CRACD CDK14 HSPA5 PLD2 UHRF1 PNPLA6 WAPL CDH2 CUX1 MYO1D DYNC1I2 SRPRB GNL3 POF1B RAD18 THOC1 GPRIN1 COQ8A RPL31 CBX3 DLG1 SSR4 EXOSC4 SLC25A29 G3BP1 HP1BP3 GNAI3 EXOSC3 RNF40 ANKLE2 HSPH1 TAF9 EPB41L1 GOLGA7 MYO19 PTPRF PPP1R9A DDX52 CCT6A LMTK2 EIF2B1 RCC2 MGST3 TIMMDC1 YTHDC2 CTPS1 PICALM RPS10 BZW2 UNC45A CDCA2 MCM4 ESCO2 DROSHA SEC61A1 MFAP1 PUM1 RBBP7 TUBAL3 KIAA1671 SPAG5 LETM1 PPP1R10 USP12 SGO2 BRIX1 NDUFB11 NCKIPSD TRA2A NEFL ZNF48 RPS4X RAVER1 ZC3H4 OFD1 WWP2 KPNB1 CCAR2 MRPS35 RRS1 PRDX4 NUP35 UTP6 NSMCE3 CDC73 OGDH MAPKAPK2 DDX17 CNP SEC24C SUPT20H MRPS15 CKAP2L COX15 NEXN SLC25A11 CMAS CAMKV FXR2 SNRNP200 BYSL ZNF624 HSD17B11 RPS13 ILF3 POLR2H PRKAR2A HK2 NSA2 KPLCE TIMM17B RBM17 DMD CDC16 ACTR3 CHCHD3 IGF2BP3 INTS5 YTHDC1 MRPS34 SUZ12 RPL36AL ZNF282 KIF20A PSPC1 RPL35 DLX5 NDUFB4 RAF1 MAIP1 WBP1 WDR1 RPF2 ITPR3 RFC1 MED15 EXOC6 RPLP0 NSUN2 STRAP NBN SECISBP2 CSNK1A1 EEF2 CORO1C BRCC3 PLEKHG3 ZKSCAN8 YES1 PWP1 PPIA NFRKB MAST4 EXT2 GATAD2A TELO2 MCM9 KIF22 HOXD13 ZC3H11A PHF5A POM121 CLTCL1 EFR3B PHF3 MRPL10 STEEP1 SFSWAP PALM POLR3B NDUFA8 CSNK1D ATP1B3 HMOX1 SRSF6 SLTM GIPC1 WDR6 LEMD2 RPL7A ERF ARL13B NOL9 MAP1LC3B GLE1 ACIN1 TFRC DDOST SRPK1 NUP210 SRSF7 ARHGEF11 POMGNT2 STK25 TM9SF2 ERLIN2 RPN2 KRI1 CAD ROBO3 RAET1L MYLK RPA2 HNRNPA3 DDX1 YWHAQ AKAP9 WDR75 SPOUT1 ORC2 BAIAP2L1 SNW1 CTCF NOP56 FBRS INPP5K GANAB CBX2 DYNC2I1 ZNF184 SRBD1 FABP6 ZCCHC7 FNDC3B UTS2 RPL23A TRIM26 MLF2 PRC1 EIF3L RPS29 RPP25L NR2F6 PAWR RPL13A NAT14 CUL2 WDR43 RPS25 UBN1 TONSL CDC6 ACTL6B PLEC BRIP1 TIMM23 RHOT1 FBXW8 HERC5 MIDEAS POU2F1 PCM1 TMEM97 RRP12 QPCTL H1-10 RTCB RUVBL2 SPTY2D1 SPTBN2 DDX6 PSMC5 G2E3 SNRPD2 CSNK1G1 HSD17B10 SAMD1 KHSRP IMP4 ILF2 TUBB EIF6 RPL4 ADH1B RPL8 RRBP1 KLHL9 SMC3 DSG2 RBM26 SERBP1 POLR1C CNNM3 TMEM165 DHX36 PSMC2 ACTR1B FARSB NDUFAF3 MARK2 PELO TPM3 RPL15 SNRPD1 RAE1 USP54 CPVL TRPC1 EBNA1BP2 CDIPT ATP5F1B VRK2 STOML2 SPG7 ELP3 G3BP2 MAGEA1 ARHGEF7 CPM SRSF9 TFB1M CBX4 TPM2 MED12 SMPD4 UBB BPTF AKAP17A RPL12 CNNM4 KPNA5 YLPM1 DNAJC10 NUSAP1 LRRC1 TWF1 RBM15 NUP214 ARPC5L CCNA2 ZNF668 TP53RK AIFM3 PCDH7 MGA GFAP ZBTB5 LIMCH1 TMEM209 GNA13 RAI14 KPNA3 ABHD12 RBMX LZTS2 CTR9 NFXL1 NHSL3 MSL1 IARS1 PHACTR1 NGDN BAIAP2 YBX3 HCFC1 RHBDD2 BRCA1 MCM3 SMARCA2 MTHFD2 PPP3CB CKAP4 MEN1 POLDIP3 SLC25A12 BTF3 SDAD1 EFHD2 TERF2 NDUFS1 NCAPD2 COPB2 PDHB KANK1 ERCC3 FXR1 ARHGAP21 ARHGAP11A DDB1 TOP1 COMTD1 MAP7 BCAS2 TSR1 NUMB NAA30 TIMM21 RBM8A MAPK1 CPT1A USP9X LZTS3 ATP5F1C SLC25A22 CDC42BPA NIN SRSF1 ZMYM3 SIPA1L2 RPL10A ATP6V0D1 SDHA ITPKA FASN HELLS MRPS6 DDX27 BANP DICER1 LRPPRC SPICE1 INTS1 BEND3 NEFM RFX1 PSMC1 EMD PPP2CB RDH13 RCL1 MAP7D3 GK EFTUD2 RRP1B PREB HNRNPAB ERLIN1 HNRNPC TAF1C LRRC59 ZNF146 CYFIP2 TMPRSS9 TNKS H4C16 PAX6 DIMT1 ADD3 TTC21B OBI1 UBE2I ZBTB33 OXA1L FARP1 RRP1 NUP93 RBM39 ZNF8 NISCH PDHX SLC25A13 RALA DCTN1 EXOSC7 SMARCB1 VCP PHF2 NVL CISD2 TP53BP2 NXF1 DNAJB6 THAP4 HM13 BAG2 DDX10 RPL18 HSD17B12 ARID3B ACTN4 GNA14 RAB39A CDKN2AIP NUP42 PYCR1 ACAD9 H1-0 AGTPBP1 TDRD3 ETNPPL SLC2A1 AFG3L2 WRNIP1 RPS19 RPP25 ARPC4 FBXO45 UGGT1 SF3B4 GRWD1 GLIPR2 MRE11 CHD1L MAPK13 CSDE1 ACLY CENPF KAT2A GTSE1 TOMM70 MRPS12 ATP2A2 TFCP2 MARK3 GRM1 ATP2C1 DDX42 MAP1B AURKA NUFIP1 U2SURP PIBF1 STOM SMC4 PTPN13 PAM16 GPNMB MYH9 PSMA4 RALY EXOSC10 SMARCA5 UFL1 DDX24 CHD9 FIP1L1 IMMT RPL13 MCM7 TRA2B ZMYND11 EME1 DPF3 MCM3AP WRAP73 NMD3 TSLIG3B UBE2G2 LUC7L SMCHD1 MUL1 AUP1 RBM27 ZNF512 PTRH2 KIF5C EIF3C BUB3 SSH1 RPS26 ZKSCAN4 RADX NCKAP1 NOC4L BUD13 TBC1D24 CYFIP1 TBC1D10A ARID1B ANKRD27 LRCH1 UTP15 ANKMY2 PRRC2A PPP1CC SCD EXOSC6 RPL27A RPS18 DCP2 HERC2 FBXO11 SRPK2 COPG2 NIPSNAP1 MCM5 RPS6 DSTN NSD1 DLGAP5 CHTF18 RPS17 EEF1B2 AGAP3 UBE2M ZDHHC5 RFLNB PLCD3 RBM34 PBRM1 SF3B2 CDC45 CYTH3 KDM2A EXOC3 POLR3C C6 HDHD5 MCU ENY2 NCOR1 LRRFIP1 PPP1R9B VIRMA MORF4L1 NOC2L TRRAP SP2 ACTB NET1 PRKRA ARL10 RCOR1 PDS5A SEC13 ACSL4 RAB11FIP1 CUL1 FMNL2 ATP2C2 PNO1 NUP107 STAG1 LYZ SSR1 HEATR1 SLU7 SPEN CSNK1G3 MTHFD1 MCM6 ATAD3B AP3M2 SEPTIN6 HADHA RBM6 RPS27 HNRNPDL PPP6R3 ANAPC5 RPS2 NF1 DBN1 LENG8 FAM120A ORC5 AGAP1 C11orf98 LRRFIP2 HNRNPU TAF6L CKMT1B RPS5 GNL2 ZFP62 SNX9 PMS1 SPART NUFIP2 EZR HSP90AB1 DDX5 GNAT3 GNL3L LAMTOR3 RPL36 KIF21B EPB41L3 IK FLOT2 MAGED2 SPTBN1 EEPD1 ZNF644 DYNC1LI2 PSMG1 DDX3X C1orf35 ZBTB9 RPS20 ZC3H13 EIF3E PABPC4 PRPF8 DDX11 NDUFAF4 DNAJA2 EXOC1 TRMT1L BCLAF1 CAPZB ANK2 SBF1 GTF2H1 YEATS2 PHGDH VWA8 STIM1 AFDN TMEM43 RANGAP1 AKAP1 DCTN2 PSMC4 MRPS7 ANAPC2 RPLP2 ZNF189 NCAPG BBX RPL32 ZNF768 IMP3 CNIH4 EPB41L5 THOC3 PTBP3 XPO1 MKKS TRIP12 RACK1 MTA2 CLASP2 SNRNP70 VPS4B ZBED4 INTS11 CHPF TIMM44 SMPDL3A BMI1 SEC16B KIAA1586 HLA-B GNAI1 AURKB YBX1 MELK USP31 SFXN4 ATAD3A FUBP1 SNRPA1 CPNE3 SMC2 GJA1 NUP153 PATJ TBL2 MAP2K7 ERH IQGAP3 PCID2 RPL14 TAOK1 SSH2 NCBP3 SLC25A21 RNF2 KPNA2 C4orf54 ASCC3 PIK3C2A SKP1 NOL6 RPS24 NRM DOCK11 GNG7 AGK ZC3H14 SIPA1 CORO1A SMU1 XRN1 ASH2L DYNLL1 THRAP3 CFL2 PSMD3 TRAM1 MRPL24 DCLRE1A NSUN5 LARP1 ITSN2 GTPBP2 LAGE3 MAGED4B IQSEC2 ANKRD17 NOL8 NUBPL RECQL4 NBEAL1 MCL1 NUP43 TCF25 RPP38 DDX20 FBL POLR1A SNX3 TMEM9 WDR5 MT-ND1 BTBD9 FABP5 NKX2-5 TCOF1 ZNF622 ELAVL1 L3MBTL3 EIF3I INTS13 RPL19 HLTF PRKDC TUBB2A RBM19 ASXL2 RPS9 KDM2B PPP1R12A DNTTIP1 MYO9B ZFHX4 GALNT11 POLR1B TM9SF3 CLTC EIF5B DGLUCY VIM FNBP1L RACGAP1 DNA2 SCML2 MYH11 PPFIBP1 KIF2A FBXO46 EHD4 TRIP4 H2BC12 PRPF40A FOXRED1 ARHGAP22 MRPL12 RPL24 VPS51 HAUS5 BCOR NUP98 AIF1L CIT TAF6 GTF3C5 RPS12 SCO1 NRAS MAP3K21 PWWP3A VAPB PEAK1 PTPRG RPS23 NONO DIPK2A ZBTB1 SF3B3 SMTN CREB1 SNRPD3 PKM EXOC5 MYO5B SUN2 MYBL2 NDUFA6 ZNF318 SQOR HSPA1A KNOP1 CALM1 MYH6 SAMHD1 CEP55 HTR1A CAPZA2 PHF8 TARDBP CCDC8 RBPMS PRP4K ACTN1 DAPK3 CDSN MTA1 PPIH KIF2C PET100 TFAM RPS15 XAB2 NOL10 MGAT2 CCDC14 IPO7 CDC40 HELZ2 HBS1L CPSF7 DLAT EZH2 GCN1 HNRNPK CNTN1 SMC1A SENP6 PTBP1 CNOT1 PRSS3 RPL36A SON ZNF148 UPF3B FASTKD1 JRK DKC1 PGK1 RBM4B SCRIB POLE NAT10 ZSCAN29 DDX39A PROCR MICU2 VAMP5 SNRNP40 FYN ZNF655 CHPF2 MTX2 USP36 ERBIN CUL5 MAF SPATS2L MPDZ RRP15 NIP7 SETD5 LONP2 NEK7 RPL26 GNAS WDR46 EHMT2 CPSF6 ARCN1 RPP30 PSD3 PRDX1 NIPBL EEF1A1 SMARCC2 CHD4 PYCR2 TBR1 TMEM161A CLN6 PSMB3 SMARCD3 AFG2B PARP1 DHX15 MYH10 GCC2 PDLIM5 HAUS4 COX6C MRPL43 FHOD1 EEF1D AKAP8 LRCH2 SF3B1 ZNF407 TBP PKN2 TSPO MKI67 MTMR1 NOA1 ATAD2 GAPDH LLPH ARMC8 PDS5B SMR3B UBR5 CCDC59 EXOG AARS2 ECM1 HIP1R ITPRID2 TIGD5 PHKB CALD1 SVIL MYCBP2 KEAP1 HOXC9 WDR76 ZKSCAN1 MTFR1 GPX4 URB2 PCBP1 VAPA MOV10 ARPC1A TRAFD1 ECT2 SPATA20 LMNB2 IGHMBP2 IFT172 ZC3H7B ACTL6A RBM10 RBM42 APC PNN UBAP1L RPGRIP1L TOP2A CHSY1 ACTA2 AP2M1 XRN2 PAXBP1 GHITM ZNF84 SAMD11 VPS4A ARID2 EED MSH3 PLEKHA7 CNOT3 GNB1 ARPC5 ZNF281 YME1L1 SLC16A1 CEP120 HSPB1 PSMB4 RSL1D1 DGKE ACCS EPRS1 PLEKHA5 PCNT SSR3 CIZ1 TICRR MICAL2 FLII LIMA1 CCT4 ZNF24 RBM14 SLC3A2 MRPS2 PTPN14 SWAP70 TRMT10C B3GALT6 RFC4 POTEB3 CDK2 RNF169 INA CACNA2D1 MRPL44 PML PHLDA1 NUP205 ESF1 PATZ1 SPEF2 PIK3R3 ZIC2 NOP58 CACYBP DNAH14 HASPIN EXD2 CAPZA1 YRDC C1QBP NAP1L1 ZNF800 IGF2BP1 PDHA1 ZBTB43 MZT2B EIF3D SCO2 SART1 PHLDB2 GTF3C1 ARHGEF2 TTF1 ACTR1A RBM25 RPS14 MGST2 ADD1 SLC1A3 PRKD2 TOMM20 CPSF3 URB1 NLRX1 TBC1D31 PROSER2 FUS USP7 OOEP DOCK6 DYRK1A SIX1 MUCL1 CEP131 KAT7 HNRNPF ADAR ZMYM2 NF2 RPL11 RPA3 RIPK4 ELOA H1-3 MYEF2 RFC2 DLST POLD3 SAP18 NCAPD3 U2AF2 DYNC1LI1 HNRNPA1 MRPS9 SCAF4 WDR33 LDHB PRSS1 ATP2A1 ZYG11B RPS6KA4 PUF60 MRTO4 STT3A SLC25A35 PRMT5 UBE2D3 PRPS1 SAP130 ITCH MED26 EPPK1 SPTAN1 MSI1 NKAP SPATA7 ALDH18A1 DNAJC9 SEC16A MIB1 TYK2 RPLP1 GGCT TMEM11 KMT2A ZNF629 ARAF SHCBP1 AMOT NIFK SKIC8 PHKA2 PURB ATAD5 MPRIP ZMYM1 BMS1 RGPD8 MRPL13 RMDN3 DNAJC13 KIF5B PKN1 BANF1 SBF2 DHX40 RCOR3 ORC3 CSNK1E HDAC1 USP1 NOP14 KIF4A VPS33A PALM2AKAP2 OSGEP ACTR10 HDLBP WWP1 TSPYL1 RBBP5 KTN1 MSL3 USP11 PLEKHA4 DHCR24 KIN CYC1 DAP3 ACTR2 PLXNA2 RNASEL AP2B1 TPX2 DHRS7B NOL11 YWHAZ QSER1 KIF18B NDUFS8 TRIM27 ATXN2 RBM12B SEH1L UPF2 RING1 BTN2A1 TFIP11 BCL7C STK11IP EIF4A3 MAGOH RPL37A HADHB RPS19BP1 PABPN1 NAV1 CTNNB1 GEMIN4 RBPMS2 RAB35 SIPA1L3 WDR36 UTP25 LRCH3 NUMA1 MYO18A MRPL16 ELOC CLINT1 PHKG2 RAN SF1 CUL3 PURA LTN1 SAFB GMFG ACTBL2 FANCD2 SIN3A FLOT1 GNB4 CANX MSL2 RPS16 UTP18 SATB1 CS ZNHIT6 PLEKHH3 ENAH CHAF1A TSLIG3A TRPT1 TUBGCP3 AHNAK IRS4 MAGED1 TNFAIP1 ZC3HAV1 LARP4B VAMP7 INPP5A SNRPB RBM12 GFPT2 LUZP1 CCNYL1 SERAC1 SUMO2 TMOD3 PSMB2 TLK2 TRIAP1 GTPBP1 NDUFA10 HAUS6 UQCRC2 TMA16 GPAM AIFM1 SPRYD3 XRCC5 DCTN6 PWP2 SRSF4 PALS2 RPN1 DNAJB14 CDK5RAP1 PHF14 RBM5 BAG6 BCORL1 EPHA4 DCAF7 NUP133 SRP68 NME2 DNAJC16 VPS35 H3C12 SRSF3 TXN MICAL3 SF3B6 NUP155 RCBTB1 DDX55 TTF2 CHD8 TPR ERCC2 OR1L8 EWSR1 BAG5 LIN7A SHPRH PTCD3 ANLN MTREX RPL22L1 DAAM1 JAK1 COPA MYL12B COX7B HIC2 YTHDF2 NDUFS7 NUP50 NDUFS3 RSU1 CWC15 OR6N2 NDUFA13 SNU13 TMCO1 RUVBL1 PSMA1 ZBED5 INVS ATP6V1E1 PELP1 ZNF777 TBL3 NUDT16 PFKL EIF4A1 SELENOH CGN DIAPH3 PHKA1 TMPO DCTN4 IQGAP1 TMEM126A BRD7 SMARCA4 RARS1 OSBPL8 FAU SNPH MT-CO3 MYO5C CISD1 METTL13 PLS3 PHB1 NUP160 FARP2 NSMCE2 HOXB9 CSRP2 PLCD1 UQCRFS1 SYNCRIP SGF29 TUBGCP4 RBM33 VDAC2 NUDT16L1 ANGEL1 RP2 MARCKS CDK5RAP2 CDK12 PSMB1 IPO5 SFPQ CCP110 ABCB10 L3MBTL2 RPL23 CFL1 FAR1 GTF3C3 GZF1 PSMD6 ZNF638 RPS11 HPS6 SNRPE SUGP2 ZNF687 PACSIN3 MUS81 RTKN STAU2 VRK3 ARF3 DAPK1 HOXB5 TOPBP1 KCNK12 FAF2 REST SMARCE1 ACOT8 ABCF1 WFS1 TMED10 ASCC1 EIF3B KIF11 ECH1 HSPA6 CCNB1 TMOD1 CLPX SENP1 HSPA9 SETX SNRPB2 FUBP3 PNKD ZNF770 ABCA3 PPP1CA SDHB NOLC1 MDN1 HNRNPUL1 NAV3 ERAL1 CUL7 SMPDL3B CDC20 ELP1 DDX56 ITPR2 PRPF19 PLPP6 SDF2L1 SLC25A18 RAC1 SZT2 NUP37 NTPCR TMEM131 DHX37 KLC1 RPL7 RANBP2 GTF3C6 VDAC3 SRSF10 ZNF133 GNA11 CCT8 RLIM SH3BP4 GNB3 MYO1C LSG1 SKIC3 STRBP DNAI7 CHAMP1 CHD3 MADD CD55 RPL29 SDF2 BSG NUP188 MRM3 EFCAB7 RPL34 PAG1 DNAJC30 MRPL3 SSRP1 ZNF142 CD59 SUN1 DDX21 RPL7L1 XRCC1 SRPRA RREB1 FLNB RPA1 MAP7D1 CD109 RADIL MTX3 LONP1 THAP11 RAP1B MAP4K4 GPRASP2 H2AZ1 SPATA3 HNRNPA0 UIMC1 LRRC41 LMNB1 ZC3H7A ZFP91 PRRC2C GTF3C4 CAND1 CCAR1 SPANXN2 STK3 GTF2I RFC5 BLM CTNNA2 TENT5C SFXN2 UQCC5 JUN FANCI VPS16 NACC1 DNAJC11 RPL10 UACA CENPE ASCC2 SEPTIN9 PSMB7 UTP20 EXT1 LMNA MPHOSPH10 DDX31 YY1 EIF4G3 RAD50 MOXD1 SRRT MRPL19 H2AC8 CD2AP DMAC2 SETD1A RPL17 RBFOX2 CKAP2 MYL6B ZBTB11 ARHGEF12 NES COXFA4 RPL6 RAP2A ITPR1 TPM4 TENT4A PTPMT1 EIF2AK2 MSH6 KIF7 WASF2 TWF2 RBBP4 UBE2S POP1 ZBTB2 CCDC137 HNRNPLL U2AF1 ACSL3 LSR CHMP1A SATB2 CASKIN2 CDKAL1 DDX50 WDR18 CHD2 PI4KA CACNA2D2 MOGS HIRA PPAN HNRNPL HK1 MRPS26 YTHDF3 RPL18A LUC7L3 RSBN1 NOL12 MPZL1 SPECC1L NR2F1 ZFR TMEM70 PISD TRIM32 BLMH LSM4 GLYR1 PRKAG1 CMTR1 DNAJB1 GRSF1 PHF10 MTCH2 PRRC2B SNAP23 MALRD1 HNRNPH1 USP6NL H2BC11 DDX51 ATP6V1A GAR1 HOMER1 ART4 LCP1 ZNF207 TCP1 ARHGAP25 TADA2B PKP4 MLX RPS8 NUP85 NOMO1 DNAJA1 NPM1 MCM8 TCERG1 ACTR8 HOXA5 RGPD6 ESYT2 DDX23 EEF1G RPL3 COMMD4 AP2A1 PSMC3 GPD2 CARD10 DNAJC7 NDUFA9 MSANTD3 EDC4 RPL30 FOXG1 SLC27A4 DDX28 ELOB PDCD11 CPSF2 ACAD11 EXOSC5 TAB3 PRR14L STT3B MRPS27 CHLSN CCDC47 ZMYM4 ARHGAP11B PIK3R4 MYO1G DOCK7 GOLGA2 MYO1B HAUS3 CTTN FARSA ARPC3 NCBP1 MYO9A KDM5A MRPS23 MYH14 SEC11A POLR2E CORO1B RBM28 PDF COIL ATP1A1 PABPC1 DPF2 WDR3 POLDIP2 TTLL5 SENP2 USP9Y HDAC2 NHP2 SMARCAD1 GNG5 UTP14C BOP1 PFKM EXOC4 DNAJB12 PPP1R12B PFKP NSD3 ANAPC7 USP10 FNBP4 SCFD1 MED1 ZNHIT3 RRP7A ZC3H12D RRAS MICALL1 KIDINS220 ARL1 RSBN1L FANCG DUS2 DDX49 UBAC2 AKAP8L SLC25A3 DNAJB11 MAN1B1 POM121C PLRG1 EXOC7 TRIM28 UBTF LYAR DHRS13 RTCA DIXDC1 NCAPG2 TARS2 SNRPF CTNNA1 CDC5L YWHAB MAZ FKBP8 CADM1 CDC42 RAP2C C8orf33 EXOSC9 SAMM50 COX4I1 NUP62 RPS3 FAM184B GNG12 GNAI2 TECR JPH1 RPL22 CBLL1 MSH2 AFG2A STX17 KDELR1 STAU1 ZBTB21 ABT1 TTC13 NSF HNRNPCL1 NOP2 MPP7 STAG2 ATAD1 RBM15B PRDX6 MTNAP1 NUP88 MRPL58 RPS7 RAB13 RAD21 RAP2B DEK GSR FOXC1 SRCAP CETN3 TAF4B PSMD2 TMEM33 RPL28 CLASP1 ARPC1B RPL27 EXOC2 ZNF326 INTS6 PUM3 SMARCC1 SUMO3 DNAH5 GTPBP4 GRN CLDND1 RFC3 PIK3R2 AMOTL1 FEN1 POLRMT ACOT9 GPATCH4 MSI2 NOSIP SRP14 EFR3A PEX14 FGD6 PSMD14 MRPL14 SAFB2 PSMD11 TJP1 KRR1 POLD1 MACF1 NCAPH2 GTPBP10 FBXL12 DDX18 TMOD2 SPECC1 MATR3 RBMXL2 NCLN EPB41L2 PNP DPM1 PRR14 SPNS1 PES1 PSIP1 SRSF5 RPS15A LBR TMEM245 RPS28 GPX8 MYL6 OXR1 CEP170 HIGD1A CASC3 ANAPC1 ATP5F1A MECOM AP2A2 SKIC2 TPRN RBBP6 COPB1 TIMM50 PARD3 UTRN TUBA1B KDM1A SYNE2 NDUFA5 CHERP UTP4 FAM162A RFFL OGT SLC35E1 MTIF2 TUBB4B CREG1 HNRNPR MRPL37 MTBP PCBP3 CHTOP MLH1 CEBPZ HSPD1 LMO7 MIOS MRPS18B TPM1 LARP4 NOM1 TRIO ARPC2 NEURL4 LRRC40 ZNF783 EHMT1 SENP3 KIF14 DHX33 LRWD1 RABL3 PLXNA1 PEX12 MORF4L2 YWHAE EIF3A ATM HAUS8 KIF18A RPL21 DDX54 RMI1 HFE TOP2B PRDX2 MYL1 RPL38 DNM2 GNAQ DHCR7 UPF1 AGPS SEC63 CTBP1 TDRKH GATAD2B SSB HSP90AA1 PTDSS1 CDKN2A DHX9 DHX57 CDC7 MYO5A
